Paper: PMC5845551
Source: Rummagene, which extracts columns of genes from supplementary tables. Genes are given as human symbols even where the study used another organism, and not in the table's order.

Column: fpsyt-09-00065.nxml--Effect_direction
Caption: performed by combining summary GWAS data on SSRIs treatment outcomes and personality traits. Table **2**  Significant loci resulting from the cross-trait meta-analyses of genome-wide association studies (GWASs) on selective serotonin reuptake inhibitors (SSRIs) treatment response/remission and GWAS on the Big Five personality traits at univariate GWAS p-value <5 × 10−2 and Cross-trait meta-analysis p-value <5 × 10−8PRMT6UTRNTUSC3SNTG1SH2D4BSNX29YEATS4PRAG1MSRAXKR6ELAVL2PLXNC1PLEKHM1BRUNOL4GBP1C4orf33CRIPAK
Genes (16): UTRN SH2D4B CELF4 PLXNC1 C4orf33 PRAG1 PRMT6 MSRA PLEKHM1 SNX29 XKR6 TUSC3 SNTG1 ELAVL2 YEATS4 GBP1
